Paper: PMC12048643 (part 2 of 15)
Gene lists read by software from the paper's tables and supplementary files (Rummagene). Names were converted to human gene symbols, whatever the organism studied; row order is not kept.

Column: 44318_2025_409_MOESM3_ESM.xlsx-High_vs_Low-ID
Genes (1522): AACS ABCA1 ABCC9 ABCG4 ABHD17C ABHD4 ABHD6 ABLIM1 ABLIM3 ABR ABTB2 ABTB3 ACE ACOX3 ACP5 ACSL6 ACSM4 ACTC1 ACTN1 ACVRL1 ADA ADAM19 ADAMTS12 ADAMTS15 ADAMTS19 ADAMTS5 ADAMTS8 ADAMTS9 ADAMTSL2 ADCY3 ADCY8 ADCYAP1R1 ADGRA2 ADGRB2 ADGRG2 ADGRG6 ADM ADNP2 ADORA1 ADRA2A ADRA2C ADTRP AFAP1L2 AFF3 AGFG2 AGL AGPAT3 AHNAK AKAP12 AKAP13 AKAP19 AKTIP ALCAM ALDH1A3 ALDH2 ALPK2 AMIGO2 AMPH ANG ANGPT1 ANGPTL2 ANK2 ANKDD1A ANKH ANKRD13B ANKS6 ANO1 ANO5 ANXA1 AP1S2 APBB2 APLNR APOL3 AQP1 AQP11 AQP3 ARHGAP18 ARHGAP20 ARHGAP24 ARHGAP27 ARHGAP40 ARHGAP44 ARHGEF10L ARHGEF15 ARHGEF16 ARHGEF17 ARHGEF3 ARL14 ARL4C ARL4D ARL9 ARMC7 ARMH4 ARNT2 ARRDC1 ARRDC3 ARSL ARVCF ARX ASB5 ASB9 ASCL2 ASIC2 ASPHD2 ASS1 ASXL3 ATF3 ATOH8 ATP1B2 ATPAF2 ATRNL1 AUTS2 AZIN2 B3GALNT1 B3GNT2 B3GNT4 B3GNT5 B3GNT7 B4GALT4 BAG2 BAG3 BAIAP2L1 BAMBI BCAR3 BCAT2 BCL11A BCL6 BET1 BEX1 BFSP1 BHLHE22 BIN1 BLCAP BMF BMP4 BMP5 BMP7 BMPER BNC2 BOP1 BRDT BST2 BTBD3 BTG3 BTK C11orf21 C13orf42 C16orf46 C1QTNF6 C1orf115 C1orf226 C3 C3orf80 C4orf50 C6orf132 C7 CA11 CA8 CACNA1B CACNA2D3 CACNB2 CADM1 CADM4 CADPS2 CALB1 CALB2 CALCR CALN1 CAMK1 CAMKK2 CAMSAP3 CAPN12 CAPN2 CARMIL2 CASK CASP6 CASQ2 CAT CAV1 CAV2 CAVIN3 CBX4 CBX8 CCBE1 CCDC150 CCDC152 CCDC34 CCDC51 CCDC60 CCDC69 CCDC81 CCDC85C CCDC86 CCDC88B CCDC92 CCKBR CCL2 CCN2 CCNG2 CD109 CD177 CD200 CD300E CD36 CD3D CD44 CD48 CD6 CD82 CDA CDC42EP1 CDC42EP2 CDC42EP3 CDH11 CDH12 CDH18 CDH20 CDH22 CDH24 CDH4 CDH8 CDHR1 CDKN2C CDRT4 CDX2 CEACAM19 CELF2 CELF3 CEMIP2 CEP170B CER1 CERKL CES1 CES5A CFAP126 CFAP221 CFAP46 CFLAR CGNL1 CHD9NB CHGA CHMP4C CHODL CHRNA3 CHRNB4 CHST1 CHSY1 CIDEB CITED2 CLCF1 CLCNKA CLDN1 CLDN11 CLDN22 CLDN6 CLEC14A CLEC1A CLN8 CLSTN2 CLVS2 CMAS CMKLR1 CMTM3 CMTM4 CMTM6 CMTM7 CMTM8 CNGA3 CNGA4 CNIH3 CNOT12 CNTN4 CNTNAP5 COBL COBLL1 COCH COL11A1 COL16A1 COL22A1 COL26A1 COL4A6 COL5A1 COL6A5 COL6A6 COL9A2 COLEC12 COMMD7 COXFA4L2 CPE CPED1 CPLANE1 CPLX2 CPT1A CR1L CRABP2 CRACR2A CRB2 CREB3L1 CREG1 CRHBP CRISPLD1 CROT CRYGB CSMD1 CSPG4 CST6 CTDSPL CTNNA3 CTSF CTSK CUX2 CXCL5 CXCR4 CXorf65 CYB561 CYB5D1 CYGB CYP1B1 CYP26A1 CYP27A1 CYP2D6 CYP4X1 CYTL1 DAAM1 DAB1 DACH1 DACT2 DACT3 DAPK2 DBNDD2 DCLK3 DCUN1D1 DCUN1D3 DDIT4 DDIT4L DECR1 DEFA6 DENND1B DENND2B DGKB DIO3 DISP3 DKK1 DKK3 DKK4 DLG2 DLG5 DLGAP2 DMBX1 DMTN DNAJC25 DNAJC6 DNASE1L3 DNER DNMT3L DOC2B DOCK8 DOK4 DOK6 DOP1A DORIP1 DPF3 DPP10 DPYD DRAXIN DRC7 DRD2 DSCAM DSEL DTWD2 DUSP10 DUSP2 DUSP4 DUSP6 DUSP7 DYRK1B DYRK2 E2F8 EDIL3 EDNRA EFHD2 EFNA3 EFNB1 EFNB2 EFR3B EGLN3 EGR1 EHD3 EHHADH ELAPOR2 ELF3 ELFN1 ELL2 ELN ELOVL2 EML1 EMP1 ENC1 ENDOD1 ENG ENO2 ENOX1 ENPP4 ENTREP1 EOGT EOMES EPB41L3 EPCAM EPHA1 EPHB2 EPSTI1 ERBB4 ERICH3 ESRRG ESYT3 ETHE1 ETS1 ETV1 ETV6 EXO1 EXOC1L EXOC6 EYA4 F11R F13A1 F3 FABP7 FAIM FAM110B FAM13A FAM13C FAM163B FAM174B FAM177B FAM184A FAM20A FAM221A FAM222A FAM234B FAM241B FAM43A FAM89A FAT3 FAXDC2 FBLIM1 FBLN2 FBLN5 FBN1 FBXO27 FBXO34 FEZ1 FGD4 FGD5 FGF11 FGF17 FGF19 FGF3 FGF4 FGF5 FGFR1 FGFR2 FHL2 FIBIN FICD FITM2 FLCN FLI1 FLNB FLRT2 FLRT3 FLT1 FMN1 FMN2 FMOD FN3K FNBP1L FNDC11 FNDC4 FNIP2 FOS FOSL2 FOXA2 FOXC1 FOXD2 FOXF1 FOXF2 FOXN4 FOXO1 FOXP4 FOXQ1 FRMD4A FRMD4B FRMD6 FRMD8 FRMPD2 FRZB FSHR FST FSTL4 FUT4 FUT8 FXYD6 FZD10 FZD2 FZD5 FZD8 GAB2 GABBR2 GABRA5 GABRB3 GABRE GABRQ GAD1 GADD45A GADD45B GADD45G GAL3ST1 GAL3ST3 GALM GALNT10 GALNT12 GALNT8 GAPT GARS1 GAS6 GATA2 GATA3 GATM GBP2 GBP4 GBP5 GBX1 GCA GCK GCNT1 GDA GDAP1 GDF10 GDF2 GDF3 GDF6 GDNF GDPD5 GFOD1 GFPT2 GIMAP5 GLI3 GLIPR2 GLRX GLT1D1 GNAO1 GNG12 GNG2 GNG4 GOSR2 GPC2 GPR132 GPR155 GPR162 GPR176 GPR183 GPR19 GPR20 GPR37 GPR39 GPR83 GPRC5C GPSM2 GPX2 GRAP2 GREB1L GREM2 GRIK2 GRIPAP1 GRP GRPR GSC GSTT2B GTPBP3 GUCY1A2 GYPE H1-2 H1-4 H2AC25 H2BC26 HACD2 HAND1 HAND2 HAPLN1 HAS2 HCN4 HDC HDX HEBP1 HECW2 HES1 HES6 HEY2 HHEX HHIPL2 HIC1 HIC2 HINT3 HK1 HK2 HLX HMGCLL1 HNF1B HNF4A HOMER2 HOOK1 HOPX HOXA1 HOXA11 HOXA13 HOXB1 HOXB2 HOXB3 HOXB4 HOXB5 HOXB6 HOXB7 HOXB8 HOXB9 HPDL HRH2 HRK HS3ST2 HS3ST3B1 HSD11B2 HTR1E HTRA1 HUNK HVCN1 ICA1 ICAM1 ID1 ID2 IDS IER3 IFI16 IFITM1 IGDCC3 IGFBP4 IGSF11 IGSF3 IGSF9B IKZF1 IL17RD IL18R1 IL34 IL6 IL6R IMPG2 INSM2 INSYN1 INSYN2B IQCJ IRF1 IRF4 IRF7 IRS1 IRX1 IRX5 ISM1 ITGA3 ITGA4 ITIH5 ITIH6 JAG1 JAG2 JAZF1 JCAD JDP2 JPH2 JPH4 JUN JUNB JUP KANSL1L KATNB1 KAZN KBTBD11 KCNA1 KCNA5 KCNB2 KCNF1 KCNG1 KCNH2 KCNH5 KCNH8 KCNJ2 KCNJ3 KCNJ8 KCNK12 KCNK17 KCNK6 KCNN2 KCNV1 KCTD12 KDR KHDRBS2 KHDRBS3 KIAA0825 KIAA0930 KIAA1217 KIF13B KIF1A KIF21B KIF26A KIF26B KIF5C KIT KIZ KL KLF1 KLF2 KLF5 KLF6 KLF7 KLF8 KLHDC9 KLHL36 KLHL4 KLKB1 KLRG2 KRABD2 KREMEN2 KRT19 KRT20 KRT222 KRT8 KRTCAP3 KSR1 KSR2 LAD1 LAMA2 LAMC3 LAPTM4A LARGE1 LAYN LCP1 LEF1 LEFTY1 LEFTY2 LGALS12 LGR4 LGR5 LHFPL2 LHFPL6 LHX8 LIMA1 LIMCH1 LINGO1 LIPG LMBRD1 LMNA LMO1 LMO2 LMX1B LOC647264 LPAR4 LPGAT1 LPP LRAT LRATD1 LRFN5 LRIG1 LRIG3 LRP1B LRRC1 LRRC32 LRRC4 LRRC43 LRRC53 LRRC55 LRRC56 LRRC7 LRRCC1 LSAMP LUM LY6E LYN LYPD1 LYPD6 LYPD6B LYSMD2 MAF MAFB MAGEA11 MAGED2 MAGI2 MAL2 MAMDC2 MAML3 MANEA MAOA MAP3K1 MAP3K15 MAP3K8 MAP3K9 MAPK10 MAPK4 MAPT MARK1 MATN3 MB21D2 MBNL3 MBOAT4 MBP MCAM MCC MCCC1 MCF2L MCF2L2 MCOLN3 MDGA1 MDGA2 ME2 MECOM MED12L MEGF10 MEGF6 MEIOC MELTF MEPE MESP1 MESP2 METRNL MFAP4 MGAT3 MGAT4A MID1 MID2 MINAR1 MINAR2 MIXL1 MLLT3 MME MMP15 MMP17 MMP2 MMP23B MMP25 MMP9 MN1 MNX1 MOB3B MPPED2 MSL1 MSX1 MSX2 MTHFD2 MTM1 MTUS1 MX2 MXRA5 MYADM MYB MYC MYCN MYCT1 MYEF2 MYH15 MYL4 MYL7 MYLK3 MYO16 MYO3B MYO5B MYOCD MYOF MYOG MYT1 NAA60 NAALAD2 NABP1 NAV2 NBEA NCR1 NDRG4 NDUFA6 NECTIN1 NEO1 NES NET1 NETO1 NEURL1B NFASC NFIA NFKBIA NGF NHSL3 NIPAL2 NKAIN3 NKX6-2 NLRP7 NMD3 NMRK1 NMU NOD1 NODAL NOG NOP16 NOS1AP NOS2 NOTUM NPAS1 NPFFR2 NPM2 NPR1 NPW NPY5R NR0B1 NR1D1 NR3C1 NR5A2 NRCAM NRG1 NRG2 NRG4 NRN1L NSMCE1 NT5DC3 NTM NTN1 NTN4 NTNG1 NTNG2 NUAK1 NUDT11 NXPH4 NYAP1 OAF OAS1 OAS3 OCLN ODAD2 ONECUT1 OPA1 OPHN1 OPRK1 OPTN OR10D3 OR4D5 OR56A1 OR6S1 OR8A1 OR8D4 OR8G1 OR8G5 ORAI3 OSBP2 OSBPL3 OSBPL5 OSBPL6 OSGIN2 OSMR OSR2 OTUD5 OTX1 OTX2 OXTR P2RY6 PABIR3 PAK1 PALM PALM2AKAP2 PAPSS1 PAQR5 PAQR9 PARVB PATJ PAX2 PBK PCDH1 PCDH18 PCDH20 PCDH9 PCDHA2 PCDHA5 PCDHB5 PCED1B PCNX2 PCSK2 PCSK9 PDE10A PDE4D PDGFB PDGFC PDGFD PDZD2 PDZK1 PDZRN3 PDZRN4 PELI2 PENK PFKP PGF PGPEP1 PHETA2 PHLDA1 PHLDB2 PHOX2A PIANP PID1 PIEZO1 PIGV PIK3AP1 PIK3CB PIK3R1 PIK3R3 PIK3R5 PIK3R6 PIM2 PITX1 PJA1 PKD1L1 PKIA PKIB PKNOX2 PLA2G3 PLAAT5 PLAU PLCB1 PLCE1 PLCG2 PLCXD3 PLD1 PLEKHA6 PLEKHA7 PLEKHG3 PLEKHG6 PLIN2 PLPP2 PLPPR3 PLPPR5 PLSCR1 PLSCR4 PLXNA2 PLXNA4 PMAIP1 PMEL PMP22 PNO1 PNRC1 POLB POLR2C POLR3G POMC POP1 PPA1 PPARGC1A PPARGC1B PPFIBP2 PPM1L PPP1R16B PPP1R1B PPP1R3C PPP1R9A PRDM1 PRDM14 PRELP PRKAG2 PRKCD PRKCQ PRKD1 PRNP PROK1 PROSER2 PROX1 PRPS2 PRR16 PRR9 PRRT4 PRSS1 PRSS12 PRSS23 PRSS35 PRTG PSAPL1 PSTPIP2 PTCH1 PTCHD1 PTGFR PTGR1 PTGS1 PTH1R PTPN14 PTPN3 PURA PVR PWWP3B PXYLP1 PYGO1 QPCT RAB11FIP4 RAB17 RAB26 RAB31 RAB3B RAB5C RABGAP1L RASA3 RASGRP1 RASGRP3 RASL11B RASSF10 RASSF2 RASSF4 RASSF8 RASSF9 RBFA RBM11 RBP1 RBPMS RCBTB2 RCSD1 RDH12 RECQL4 RELN REPS2 RFESD RFFL RFPL1 RFPL2 RFPL3 RFTN1 RGCC RGL1 RGS10 RGS13 RGS16 RGS17 RGS2 RGS4 RGS5 RGS6 RGS7BP RGS8 RHAG RHOB RHOBTB3 RHOD RHOH RHOU RHPN2 RIMBP2 RIN2 RIOK1 RIPOR2 RIPPLY1 RNASE1 RNASE4 RNASET2 RND3 RNF125 RNF175 RNF182 RNF19B RNF208 ROR1 RPA4 RPH3A RPRM RPRML RSPO3 RSPO4 RTL1 RTN4R RUBCNL RUNX1 RUNX1T1 RWDD2A RXRG S100A16 S100Z S1PR3 SALL1 SALL2 SAMD11 SAMD12 SAMD14 SAMD3 SAMD4A SAMD5 SATB1 SATB2 SBK1 SCNN1A SDC4 SDK2 SEC11C SEC14L2 SELENOP SEMA3A SEMA3C SEMA3D SEMA3E SEMA5A SEMA5B SEMA6B SEMA6D SEMA7A SENP7 SEPTIN3 SEPTIN6 SEPTIN9 SERHL2 SETBP1 SFRP1 SH2D3A SH2D4B SH3PXD2A SH3RF2 SHC2 SHD SHH SHISA2 SHISA6 SHISA9 SHOX2 SHROOM2 SHROOM4 SHTN1 SLAIN1 SLC12A3 SLC16A13 SLC16A5 SLC1A1 SLC1A3 SLC1A5 SLC25A29 SLC25A37 SLC25A53 SLC27A6 SLC2A3 SLC2A8 SLC30A4 SLC34A2 SLC35F3 SLC36A2 SLC37A1 SLC38A5 SLC39A14 SLC39A2 SLC39A8 SLC40A1 SLC44A5 SLC45A3 SLC46A3 SLC47A1 SLC4A10 SLC52A3 SLC5A9 SLC66A2 SLC6A1 SLC6A2 SLC6A20 SLC7A5 SLC7A6 SLC8A1 SLC8A2 SLC9A7 SLC9A9 SLCO1A2 SLCO2A1 SLFN5 SLIT3 SLPI SMAD3 SMARCA2 SMARCD3 SMIM24 SMIM3 SMOX SMPDL3A SNAI1 SNAI2 SNCAIP SNPH SNRPD3 SNTG1 SOBP SOCS1 SORBS1 SORCS2 SORT1 SOX17 SOX18 SOX4 SOX7 SOX9 SP8 SPATS2L SPHK1 SPHKAP SPIN4 SPINK5 SPOCK1 SPOCK3 SPON1 SPP1 SPRY1 SPRY4 SPSB4 SRC SRGAP1 SRGAP3 SSTR2 SSUH2 ST3GAL1 ST3GAL5 ST3GAL6 ST6GALNAC3 ST6GALNAC5 ST8SIA2 ST8SIA4 ST8SIA6 STAB2 STARD13 STARD9 STC1 STC2 STIL STK17B STK32B STMN2 STRA6 STYK1 SULF2 SULT1A1 SVEP1 SYN3 SYNDIG1L SYNE1 SYNPR SYT10 TANC1 TAOK3 TBC1D4 TBC1D9 TBR1 TBX2 TBX22 TBX3 TBX4 TBXT TCERG1L TCF21 TCF7L1 TCF7L2 TCIM TCN2 TDRD7 TEAD1 TEC TENM1 TENM2 TENM3 TENT5A TESC TFAP2A TFAP2C TFE3 TFPI TGFA TGIF1 THBD TIAM2 TIGD4 TIMM17B TIMP2 TIMP3 TLE1 TLE3 TLE5 TLX2 TM6SF1 TM7SF2 TMC2 TMC3 TMC8 TMCC3 TMEM121B TMEM132B TMEM132D TMEM150C TMEM170B TMEM185A TMEM255A TMEM266 TMEM35A TMEM37 TMEM51 TMEM54 TMEM74B TMEM88 TMOD1 TMPRSS2 TNC TNFAIP3 TNFAIP8 TNFRSF11A TNFRSF11B TNFRSF12A TNFRSF14 TNFRSF1B TNFRSF21 TNFRSF8 TNFSF13 TNFSF9 TNIK TNIP3 TNNI1 TNP1 TNS1 TNS2 TNS4 TOM1L1 TOMM7 TOR4A TP53INP2 TP53TG5 TRIB1 TRIM14 TRIM17 TRIM36 TRIM47 TRIM8 TRMT10C TRMT44 TRMT9B TRNP1 TRPA1 TRPC3 TRPC4 TRPM2 TRPV2 TSC22D1 TSEN54 TSHZ3 TSPAN12 TSPAN15 TSPAN32 TSPAN5 TSPEAR TTC39B TTC9 TUB TUBB2A TUBB2B TUBB6 TVP23C TWIST1 TXK UBL3 UMODL1 UNC13C UNC5B UNC5C UNC79 UNCX UPK1B UPP1 UQCC4 URB1 USP18 USP2 UTRN VASN VAV3 VEGFA VIPR2 VLDLR VWA3B VWA5A VWF WBP1L WDPCP WDR31 WDR54 WDR72 WDR86 WIPF1 WLS WNT11 WNT4 WNT5A WNT9B WT1 XCL2 XG YPEL1 YPEL5 ZAP70 ZBTB18 ZBTB8B ZC3H6 ZCCHC24 ZDHHC1 ZDHHC2 ZEB2 ZFP36L2 ZIC2 ZIC5 ZMAT1 ZNF385A ZNF396 ZNF48 ZNF488 ZNF501 ZNF552 ZNF658 ZNF69 ZNF703 ZNF792 ZNF83 ZNF90 ZSWIM4 ZSWIM5 ZSWIM6

Column: 44318_2025_409_MOESM3_ESM.xlsx-regulonTargets-AHRR
Genes (13): ADARB2 ADCY4 AHRR GJA5 GRIN2D IRF2 KLF4 LYPD2 NLGN1 PTCHD4 SMIM10L2A SRGN SYNPO

Column: 44318_2025_409_MOESM3_ESM.xlsx-regulonTargets-ALX1
Genes (71): ADAMTSL3 AGBL2 AGMO ALX1 AMPH C6orf141 CADM2 CDH18 CEP126 CHST9 CITED1 COL24A1 CPB1 CTXN3 DACH1 DGKB DOCK5 DPYD EBF1 EBF3 EPHA3 FHIP1A FMO2 FOXC2 FUT9 GPM6A GRIA2 GRIK3 GRM7 HOPX IGF1 INSC KBTBD3 KRTAP3-2 LHX9 LRIG3 LRP1B MAP2 MEOX1 MID2 MOGAT1 NEFM NRG1 NTNG2 OLFM3 PALMD PCDH9 PCOLCE PDYN POU4F1 PPP2R2B RASGRP1 SAMD3 SCD5 SCUBE1 SHISA2 SIM1 SIX1 SKIDA1 SLC18A3 SLCO1C1 SLITRK5 SPOCK3 ST6GAL2 TAS2R42 TBR1 THBS4 TMCC3 TTC6 ZNF280D ZNF385D

Column: 44318_2025_409_MOESM3_ESM.xlsx-regulonTargets-ANXA11
Genes (148): ABR ACTG1 ADAM12 ADGRA2 AHDC1 AHNAK AKAP12 ALDH3B1 AMOTL2 ANGPTL2 ANKH ANXA2 ANXA6 ARVCF ASIC1 ATP2B4 BCAR1 BCL9L C1orf21 CACNA2D2 CALD1 CAPN5 CAST CCDC57 CCDC85C CD36 CDC42EP4 CDK14 CDK6 CDON CDRT4 CHD3 CLCN5 CLU CNTN1 CNTN2 COL5A1 CRB2 CSRP1 CTIF CTNNB1 CTSD DAB2 DAG1 DCTN3 DLG2 DNAAF9 ECE1 EEIG1 EHD2 ELF3 EMP2 ENOX1 EVI5 FAM234A FARP1 FBLN1 FGFR3 FIGNL2 FZD2 GLI3 GLUL GPR155 GPRC5C HAND1 HEBP1 HOXB3 HOXB4 IGDCC4 IKZF1 IRF1 ITM2C KRT8 LCP1 LEF1 LMF1 LMNA LOXL1 LRP1 LY6E MGAT1 MGAT3 MID1 MMP11 MXD4 MYADM MYH10 MYH9 NABP1 NACC2 NAP1L5 NBEAL1 NCOA1 NDNF NECTIN2 NHERF1 NINJ1 NMI NR3C1 OPCML OSBPL5 PALM PARD6B PCDH17 PDE6B PDGFRB PDLIM4 PHACTR2 PIEZO1 PIP4K2A PLD3 PLEC PLEKHG3 PLEKHG5 PLXDC2 POFUT2 PRX PTGIS PTH1R PTN PXDC1 R3HCC1L RBMS1 RRM2B SAMD5 SCUBE2 SEMA4B SERPINH1 SMARCA2 SOX5 SPECC1 ST3GAL5 STIM1 SYNGR1 TCEAL9 TEAD1 TMEM200B TMEM63B TNC TRIOBP TTYH2 VASN VAX2 VWA5A WIPF1 WLS WNT9A ZNF362

Column: 44318_2025_409_MOESM3_ESM.xlsx-regulonTargets-AR
Genes (26): ADAMTSL2 ANKRD44 AR CDH10 CPLX2 CPNE7 CRACDL CXCL3 DGKG ELN FATE1 FBXL16 HID1 KCNJ6 NTM OSR1 PCP4 PLSCR2 PRG2 PTX3 RASL11A RHBDF1 TDRD15 TMEM59L TNIP3 VDR

Column: 44318_2025_409_MOESM3_ESM.xlsx-regulonTargets-ARID3A
Genes (17): ANO6 ARID3A ATG2A BCAR1 CDC50A CTNNB1 GJD2 KLF13 MEIOSIN PMM1 PNPLA6 POLD4 SLC39A13 SP7 STX3 TNFAIP8 ZFP3

Column: 44318_2025_409_MOESM3_ESM.xlsx-regulonTargets-ARNT
Genes (12): BHLHE41 CCDC174 CELSR2 CSRNP3 HOXC4 KIAA0040 LSP1 MAP2 NAPEPLD RASGRP3 RNF19A SPIRE2

Column: 44318_2025_409_MOESM3_ESM.xlsx-regulonTargets-ATF2
Genes (16): ATF2 C11orf65 CCDC88A CEP97 DRC8 IQSEC3 LIPE NRL SENP7 TAPT1 TMEM106A TMEM168 TMEM182 TTBK2 VAMP4 ZNF654

Column: 44318_2025_409_MOESM3_ESM.xlsx-regulonTargets-ATF3
Genes (351): ACE ACKR3 ADAM9 ADAMTS15 ADAMTS18 ADTRP AIPL1 AKAP6 AKNA ALCAM AMOTL2 ANKRD1 ANKRD33 ANO1 ANO4 ANXA1 ANXA3 AQP4 AREG ARG2 ARHGAP15 ARID5A ARID5B ARL14 ARMC2 ARPP21 ARSI ASPHD1 ATF3 ATF5 ATP11A ATP2B3 ATRNL1 BAG2 BAG3 BDKRB2 C10orf95 C11orf96 C1orf105 CADM2 CAMK2B CARD19 CASP4 CASS4 CCDC110 CCND3 CCR10 CD70 CDC42EP1 CDH19 CDH6 CDKN1A CEBPB CEBPD CELSR2 CH25H CHAC1 CHN1 CITED2 CLDN4 CLEC12A CLMN CLSTN2 CNIH3 COBLL1 COL3A1 COL4A1 COL8A1 COLEC11 CREB3L1 CSDC2 CSRNP1 CTNND2 CXCL1 CXCL14 CYP4X1 DDIT3 DEDD2 DES DHRS9 DKK3 DLG2 DMRT2 DMRT3 DNAAF3 DNAJA4 DNAJB4 DOK4 DUSP1 EDA2R EGFLAM EGR1 EGR3 ELF3 ELF4 ENTPD3 EPAS1 EPS8 EXT1 EYA4 F3 FABP4 FAM114A1 FAM167B FAM50B FGF16 FGF19 FGF20 FGF3 FGF9 FIBIN FILIP1L FJX1 FOS FOSB FOSL2 FOXA2 GABRP GADD45B GADD45G GALNT10 GAS7 GATA2 GATM GLRA1 GNGT1 GOLGA2 GPR158 GPR83 GREM2 GUCY2C H2AC6 HAND1 HBEGF HGF HIVEP3 HOMER2 HOXB6 HOXB7 HOXB8 HOXD10 HOXD12 HRK HS3ST1 HSPB6 HSPB8 HUNK HYAL3 IER2 IFIT2 IGFL3 IL10RA IL11 IL23A IL2RB INHBA INHBE INPP5J IRS2 ISL2 ITGA1 ITPR1 JUN JUNB JUND KCNA4 KCNE4 KCNK10 KCNQ3 KCNS1 KDELR3 KIF1A KISS1 KLF13 KLF4 KLF5 KLF6 KLK10 LBHD1 LCAT LEFTY1 LIPE LMCD1 LMNA LMOD2 LRRC73 LTBR LUM LURAP1L MAFF MAP3K8 MAPK8IP1 MEI4 MERTK MME MMP28 MORC4 MOSPD1 MPV17L MT2A MYADM MYBPH MYH7 MYO16 MYOZ2 MYPN N4BP3 NABP1 NACC2 NGF NHERF1 NOG NPAS4 NPPA NPPB NR4A1 NUAK2 OAF OPRL1 OTOL1 OTUD1 P2RY6 PAG1 PAPPA PAPPA2 PAQR8 PCDH8 PDE4C PDLIM3 PEAR1 PHYHIP PID1 PITX1 PITX2 PLA1A PLA2G5 PLAU PLCB4 PLD1 PLEKHA6 PLIN2 PLXNC1 POPDC2 POSTN PPFIA4 PPP1R15A PPP1R1C PROKR1 PRSS1 PRSS35 PTPN21 PTPRT RAB11FIP5 RAB23 RASSF5 RASSF6 RCAN1 RCVRN REEP1 REM2 REN RGCC RGS1 RHOB RIPPLY1 RND1 RNF175 ROR1 RSPO2 S100A10 SAMD4A SAMD5 SATB2 SBSPON SCG2 SCN3A SCN5A SEC24D SENP7 SERPINB8 SERPINE1 SERTAD1 SGK1 SHC4 SHH SLA SLC24A4 SLC6A13 SLC6A4 SNAI2 SOCS3 SORCS3 SOX9 SPACA3 SPATS2L SPON1 SPX SRC SRPX2 SST ST6GALNAC3 STK32A STMN4 STXBP5L SUCO SYNPO SYNPO2 SYNPO2L SYT1 TAC1 TAC4 TBC1D10A TBX4 TCAP TFAP2B THBD THBS1 THBS2 TIMP3 TINAGL1 TLX2 TMCC3 TMEM255A TMEM263 TMEM71 TMEM79 TNFRSF12A TNFRSF21 TNFSF9 TNS1 TPPP3 TPST1 TRIB1 TRIB3 TRPM7 TRPV2 TRPV6 TSLP TSPAN5 UACA VAT1L VGF WBP1L WNT11 WNT9A XAF1 ZBTB7C ZFP36 ZFP36L1 ZNF165 ZNF383

Column: 44318_2025_409_MOESM3_ESM.xlsx-regulonTargets-ATF4
Genes (175): ABTB3 ACBD3 ACTR6 ADIPOR2 ALDH1L2 AMMECR1L ARFGAP1 ARHGAP30 ATF4 ATF5 ATP2B2 ATXN1L BET1L BTF3 C17orf100 C2CD2L CCDC97 CDC42SE1 CDCA5 CEBPB CELF1 CERS2 CHAC1 CINP CLK2 CNOT3 COL17A1 COL27A1 COMMD5 CRK CSNK1G2 CYCS CYSTM1 DAD1 DDIAS DDX39B DENND4B DLST DNAJC7 DRAM1 DUSP10 EEF2 EIF1 EIF3D EIF5 ERH ESRRA FAM177B FAM219A FAM24B FBXL12 FBXO33 GABPB1 GDI2 GNAI3 GPS2 GRB10 GRB2 GTF3C5 H2BC15 HERPUD1 HMGA1 HNRNPC HNRNPUL1 HSP90AB1 IDO2 IGF2R ISL2 JTB KCNC1 KIF2A KLF6 LEMD3 LONP1 LRRC75A MCM3AP MDM2 MIEF1 MMADHC MOG MTF1 MTHFD2 MVK NCEH1 NCF2 NCOA7 NECAP1 NET1 NFYC NGDN NHLH2 NOB1 NPTX2 NUP50 PANK3 PCBP2 PCGF1 PCK2 PEF1 PEX16 PHB2 PIP5K1A POLDIP3 POLH POU2F3 PPAN PPIA PPP1R15B PSAT1 PTBP1 PYCR1 PYROXD1 RAB7A RACK1 RBM22 RBM39 RHBDF2 RHOT2 RNF14 RNF24 RNF25 RRAGB SACK1H SEC24A SESN2 SF1 SF3B6 SHMT2 SIRT6 SLC10A4 SLC1A5 SLC30A7 SLC31A2 SLC3A2 SLC6A9 SLC75A1 SLC7A1 SLC7A11 SNRPB SPRYD7 SQLE SSBP1 STAT6 STK31 STK40 SUPT7L SWAP70 SYVN1 TBPL1 TEAD2 THAP1 TIMM10B TIMM13 TIMM44 TMEM236 TMEM33 TNFAIP6 TRA2B TRAF7 TRIP10 TRMT1 TUSC2 TXN2 UBE2M UBL5 UQCRH USP10 WARS1 XBP1 YARS1 ZBTB40 ZDHHC5 ZNF394 ZNF408 ZNF488

Column: 44318_2025_409_MOESM3_ESM.xlsx-regulonTargets-ATF5
Genes (54): ADM2 AKNA ATF5 BBC3 C10orf95 CYP3A7 DDIT3 DGAT2 EFCAB10 ERN1 FAM131C FGF5 GPC5 HERPUD1 HMX3 HRK HS3ST4 IGFN1 IL20RB IL23A INHBE INPP5D IRS2 KIF1A MAL2 MEF2B NGF NID1 NUPR1 OR6N1 OXGR1 PDZD7 PLIN4 PRSS1 RFX6 RGCC SCARA5 SGCG SLC1A4 SLC24A4 SLC38A3 SLC7A11 SOX3 STC2 STMN4 SYTL1 TAC1 TAC4 TFF1 THBS2 TM4SF19 TRIB3 TRPV6 UNC93A

Column: 44318_2025_409_MOESM3_ESM.xlsx-regulonTargets-BACH1
Genes (82): AARD ADGRF1 AFTPH ARID5B ATAT1 ATP4B BACH1 BIVM C1orf94 C9orf85 CACNA1I CAPN5 CC2D1B CDH6 CDKN2C CHMP2B CIART COPZ2 COXFA4L2 CRISPLD1 CRY2 CRYBB3 CX3CL1 DACH1 DCAF4L2 DENND4A DPYD EPC1 ERN1 EYA4 FAM90A1 FBXO16 FRMPD2 GALNT16 GALNTL6 GCNT4 GFI1 GOLGA1 GRHL2 HS3ST2 IL23R IQCJ KCNB2 KIRREL3 KMT2E KRABD4 KRT20 LEPROT LMBRD2 LRRC37B MAP3K7CL MBD6 MGAT3 NR0B1 OR5AU1 OSMR PCDHB2 PCED1A PDE2A PHOX2B PUS10 RAB3B RNF19A SELL SERAC1 SERPINB2 SH2B2 SLC1A6 SNX13 SSTR1 SULT1A1 SUSD1 SVOPL TBC1D9 TMEM244 TRPC7 VPS13C VWA7 XPA ZCCHC18 ZNF391 ZNF782

Column: 44318_2025_409_MOESM3_ESM.xlsx-regulonTargets-BCL3
Genes (97): ABI3 ACMSD ACSBG1 ACTRT3 ADAMTS13 ADRB3 AHRR AIFM3 ANGPTL4 ANKMY1 ARID5A ARMC12 ATG16L2 BBC3 BCL2 BCL3 BIRC3 BPIFB2 C2CD4B CAMK1 CCL2 CD24 CD69 CDHR1 CDKN1A CEBPE CEPT1 CPXM2 CRYBA4 CX3CL1 CXCL1 CXCL10 CXCL2 CXCL3 CXCL5 CYP2W1 DOCK8 DPF1 DRAM1 DYNLT5 EBI3 EDA2R EN1 EVA1C FAM178B FAS FGF11 FLI1 GRIN2D HGF IL17D IL32 ITGA10 KANK3 LAPTM5 LCN15 LRTM3 LTB MAPT MCHR1 MORN3 MYB N4BP2L1 NANOS1 NFKB2 OR2B6 OVGP1 P4HA2 PIK3IP1 PLA2G4A PLCD1 PRCD PRDM8 PROCR PSD2 RAB3A RASGEF1B RELB RNF19A RRAS SCGN SCN10A SELE SERPINB1 SLC18A2 SLC22A3 SLC35F3 SOST STYK1 SYNGR3 TAGLN3 TBX21 TBXA2R TM4SF18 TNFRSF9 TNIP1 ZMAT3

Column: 44318_2025_409_MOESM3_ESM.xlsx-regulonTargets-BHLHE22
Genes (29): ACSM4 AJAP1 BHLHE22 C8orf48 CACNA2D3 CALB1 CIMIP5 CLDN24 CLVS2 DMTN F13A1 GPC4 GRIK2 GRK1 IFIT2 LAMP3 MANEA MATN3 NMU NPY5R P2RY14 PTGR1 RPRM SOX17 TRIM36 TRPM2 TTC9 UPK1B VIPR2

Column: 44318_2025_409_MOESM3_ESM.xlsx-regulonTargets-BHLHE40
Genes (200): ABCC9 ABCD1 ACKR3 ADORA1 AFF1 AFF4 AGPAT2 ALK AMIGO2 ANG AP1S2 APC ARRB1 ATP6V1B2 ATRNL1 B3GNT2 B3GNT5 B3GNT7 BAG3 BCL11B BHLHE40 BMPR2 C1orf94 C8orf34 CALCR CAMKK2 CASQ2 CD1D CD300A CDKN2A CEP170B CER1 CFLAR CLK3 COL27A1 COL5A2 CSRNP1 CYP26A1 DKK1 DNAJB5 ELK3 EOMES EPHA1 EPHA2 ERBB4 ETS1 ETV4 EVX1 FBLIM1 FBXL7 FBXO34 FGF17 FGF8 FHOD1 FOXJ2 FOXN4 FOXO1 FREM1 FRMPD2 GABRB2 GABRB3 GAL3ST4 GAS2L1 GATA6 GNAO1 GNG4 GRB10 GRPR GSC GSTO1 HDGF HES6 HMGCS1 HOXB13 HS3ST1 HS6ST1 IDH1 IER3 ITIH5 IVNS1ABP JAK1 KCNG1 KCTD1 KIFC3 KLF8 LAPTM4B LDB2 LDLRAD4 LHX1 LIFR LIMD2 LMX1B LRFN5 LRIG1 LRRC3 LYPD1 MAFG MAGI2 MAMLD1 MAN1C1 MAP1B MATN1 MBP MCAM MDGA1 MIDEAS MLXIP MME MORC4 MSX1 MTUS1 MXRA5 MYB NFKBIA NKD1 NOG NOTUM NR3C1 NT5DC3 NTN1 NTNG1 NTRK1 NXN NXPH4 NYAP1 OSBPL3 OSBPL6 OSMR OTX2 P3H2 PABPC4L PCDH10 PCED1B PDGFB PHOX2A PHOX2B PIK3R5 PIM2 PLSCR1 PMEPA1 PNP PPP1R18 PRDM14 PREX1 PROSER2 PRSS35 PSAT1 PTCHD1 QPCT RHOBTB3 RHOD RHOF RIMS3 RNASE4 RREB1 RTKN RUNX1 SEMA5A SH2B3 SHISA8 SHMT2 SHOX2 SLC16A5 SLC46A3 SLC6A1 SLC8A2 SMARCD3 SNN SPRY4 ST6GAL2 ST8SIA4 STARD13 SULF2 TBX22 TCEAL9 TCF7 TDRD7 TEC TENM2 TFRC TGFB1 THBD TMC2 TNS2 TRIB1 TRIP10 TRNP1 TRPS1 TSPO TTYH3 UPK1B VRTN WDR72 WNT3 WWC2 ZBTB40 ZIC2 ZNF521 ZNF710 ZSCAN5A

Column: 44318_2025_409_MOESM3_ESM.xlsx-regulonTargets-BHLHE41
Genes (25): ABCB4 ANGPTL2 BCL2 BHLHE41 DLX1 EFNA3 FBXL20 FILIP1L GLIS3 HPCAL1 KLF9 LOXL3 LRRC37B LRRC4B MADCAM1 NR1D1 PID1 PRR7 PSD RAP1GAP2 SLC22A5 SSTR2 SUSD6 TFAP2A ZNF706

Column: 44318_2025_409_MOESM3_ESM.xlsx-regulonTargets-BRCA1
Genes (272): ABCA9 ARHGAP11B ASF1B ATAD2 ATAD5 ATP6V1G3 AUNIP BARD1 BMAL2 BRCA1 BRCA2 BRI3BP BRIP1 BRME1 C18orf54 CA3 CADPS2 CASP8AP2 CCDC14 CCDC15 CCDC150 CCDC182 CCDC77 CCNE1 CCNE2 CDC25A CDC45 CDC6 CDC7 CDCA4 CDCA5 CDCA7 CDK1 CDT1 CENPH CENPI CENPK CENPM CENPN CENPP CENPQ CENPU CEP295 CEP72 CEP78 CHAF1A CHAF1B CHEK1 CHEK2 CHTF18 CLSPN CNTN6 CPAP CPLX2 CRLF1 CTPS1 DCK DCLRE1A DDIAS DEK DHFR DIAPH3 DMC1 DNA2 DNAJC9 DNMT1 DOCK3 DONSON DSCC1 DSN1 DTL DUT E2F1 E2F2 E2F7 EBF2 ELF5 ELN EMILIN3 ERCC6L ESCO2 ETFDH EXO1 EZH2 FAM161A FAM167B FANCA FANCB FANCD2 FANCG FANCI FBLN7 FBXO43 FBXO5 FEN1 FHL1 FIGNL1 FIRRM FKBP5 GABPB2 GALNT3 GGH GINS1 GINS2 GINS3 GINS4 GJC1 GLA GMNN H1-2 H1-3 H1-4 H1-5 H2AC15 H2AC8 H2BC9 H3C8 H4C3 H4C9 HAT1 HAUS1 HCN3 HELLS HMCN2 HMGB2 HROB IQCB1 IQUB IRS4 IRX6 KCTD21 KIF11 KIF18B KIF20B KNTC1 LIG1 LRRC45 LZTR1 MAD2L1 MAP7D2 MASTL MCAM MCM10 MCM2 MCM3 MCM4 MCM5 MCM6 MCM7 MCM8 MCMBP MELK MGME1 MMS22L MND1 MNS1 MSH6 MTF1 MYBL1 MYBL2 MYF6 MYOZ3 NCAPD3 NCAPG NCAPG2 NCAPH NCAPH2 NEMP1 NETO2 NHLRC1 NLGN1 ODAD3 OPRK1 OR6A2 ORC1 ORC6 OSCAR PASK PCNA PHF19 PIP5KL1 PKMYT1 PLK4 POLA1 POLA2 POLD1 POLD3 POLE POLE2 POU4F3 PRIM1 PRPS2 PSIP1 PSMC3IP PXMP2 RAB9B RAD18 RAD51 RAD51AP1 RAD54B RAI2 RASGEF1C RBBP8 RBFOX1 RBL1 RECQL4 RFC1 RFC3 RFC4 RFC5 RHBDL3 RHNO1 RMI1 RMI2 RNASEH2A RPA1 RPA2 RRM1 RRM2 SFI1 SHCBP1 SKA1 SKA3 SLC13A3 SLC20A1 SLC25A48 SLC6A2 SLF1 SMC1A SMC2 SMC3 SMC4 SPC25 STIL SUV39H2 SYNE1 TCF19 TIMELESS TIPIN TK1 TMEM169 TMEM179 TMEM200C TNN TONSL TRHDE TTF2 TTI1 TTK TTLL6 TYMS UBE2T UBR7 UHRF1 UNG USP1 VRK1 WDHD1 WDR62 WDR76 WEE1 XRCC3 YEATS4 YJEFN3 ZBTB16 ZGRF1 ZNF226 ZNF45 ZNF730 ZNF85 ZWILCH ZWINT

Column: 44318_2025_409_MOESM3_ESM.xlsx-regulonTargets-BRF1
Genes (20): BRF1 CH25H CPNE7 DYNLRB2 ENOX1 ESPNL GABRP KLHL29 ME3 MYBPC1 MYH3 MYL11 NFAM1 ONECUT2 RBFOX3 RFX8 RGS7BP SLCO1C1 WNT6 ZNF804A

Column: 44318_2025_409_MOESM3_ESM.xlsx-regulonTargets-BRF2
Genes (35): AR CCDC120 CNTN6 CSAD CSF3R DDIT4L DIAPH3 DUSP16 FADS3 FGF18 FNIP2 FOXF2 FOXJ2 GAB1 GIP GOLM2 GPR63 GREM2 HOXB1 HOXC8 INO80D INPP4B KCNE5 LNX1 MAP1A MSI1 NAPEPLD NFE2L2 PCGF1 RAD9A SLC25A42 STS TAL1 VGF ZBTB20

Column: 44318_2025_409_MOESM3_ESM.xlsx-regulonTargets-CDX1
Genes (190): ABCG2 ABHD12B ABHD6 ABLIM1 ACE ADCY2 AHCYL2 AMIGO2 AP3B2 ARHGAP20 ATP12A BBC3 BEND6 CA12 CA2 CACNA1E CALB2 CBLN1 CCK CCKAR CD109 CD1D CDCP1 CDX1 CDX2 CDX4 CHST2 CMKLR1 CNBD1 CORO1A CORO2A CRLF1 DCHS2 DCLK1 DDX25 DGKE DIRAS2 DLX3 DNAI3 DOC2B DOCK5 EGF ELN EPHB1 EVX1 FAM169A FAM53C FAS FAT3 FGF4 FGGY FMN1 FOSL1 FOXH1 FSTL4 FZD10 GAL GALNT13 GDNF GEM GPR149 GPR83 GPR87 HES7 HHLA1 HOXA1 HOXA7 HOXB9 HOXC4 HSPA4L HSPB8 JADE2 KCNIP3 KIAA0040 KIF1A LINGO1 LRFN5 LRIG3 LRP4 LRTOMT LY6G6D MAFF MARCHF11 MCOLN3 MDFIC MDGA2 MDM2 MESP1 MGAT4C MGAT5B MSGN1 NCAN NEFL NEFM NLGN4X NMRK2 NOS2 NPB NR3C1 NRK NTF3 NTS NUPR1 OAF OLFM2 OSBP OTOL1 PCDH10 PCDH11X PCDH19 PCED1B PCSK1 PDZD2 PELI3 PHKA1 PHLDA2 PHLDA3 PIDD1 PIGV PKP3 PLCB4 PLP1 POU2F3 POU3F1 POU5F1B PPP1R17 PPP1R3B PPP2R2C PRAP1 RAPGEF3 RARG RASSF9 RDH10 RET RGS7 RSPO3 SCN2B SCN3A SCN5A SERINC2 SERPINB9 SERTAD4 SKAP2 SLC15A3 SLC16A6 SLC16A7 SLC7A8 SLCO5A1 SNPH SPARCL1 SPATA18 SSPN SSTR1 ST8SIA6 STYK1 SYT1 SYT6 TAGLN TBX6 TCEAL2 TCL1B TES TEX13B THSD4 THY1 TIGIT TINAGL1 TMEM131 TMEM132C TMEM154 TMEM59L TNMD TPD52 TRIM22 TRMT10A TRPM3 TSKU TUBB2A TUBB2B TUNAR USP18 UST VGLL3 VIPR1 VSIG1 WFDC1 WNT3A WNT5B ZMAT3 ZNF831

Column: 44318_2025_409_MOESM3_ESM.xlsx-regulonTargets-CDX2
Genes (234): ABCG2 ABHD6 ABLIM1 ABTB3 ACE ACSL5 ACTC1 ADAMTS18 ADGRA2 AFAP1L2 AFF3 AGXT2 ALDH3B1 ALOX15B AMIGO2 ANKS1A ANO1 AP3B2 APCDD1 APOA4 APOM ARHGAP28 ASCL2 ATL1 ATP10B ATP2A3 ATP6V0D2 B4GALNT2 BBS12 BCAR3 BDNF BEND6 BTN3A2 C1orf116 C2orf72 CA12 CAPN9 CCBE1 CCK CCR1 CDH17 CDH8 CDX1 CDX2 CDX4 CFTR CHIC1 CITED2 COL19A1 CRISP3 CRLF1 CRYZ CTSK CYB561 CYB5A CYB5D1 CYP3A4 DACH2 DENND4C DEPTOR DGAT2 DIO2 DLL1 DNAI3 DOC2B DOK5 EDAR ELN EPS8L3 EVX1 FAM162B FAM78B FBLN2 FGD5 FGF19 FGF3 FGF9 FGFBP1 FGG FOXF1 FURIN FZD10 G0S2 GAL3ST1 GATA2 GIPC2 GJD2 GPR160 GREB1L GUCY2C HCRTR2 HES7 HGD HMGCS2 HNF1B HOPX HOXA1 HOXA4 HOXA5 HOXA6 HOXA7 HOXA9 HOXB6 HOXB8 HOXB9 HOXC4 HOXC6 HOXD4 HVCN1 IGF1 IGFBP6 IL17D IQCH ISM1 KCNS3 KLF13 KLK6 KYNU LAMC2 LEF1 LGALS3 LHX8 LRFN5 LRRC56 LRRK2 LY6G6D LYPD6 LYPD6B MAB21L3 MASP1 MCOLN3 MEP1A MFGE8 MLLT3 MMP1 MMP28 MS4A10 MYCN MYO3B NANP NLGN4X NMNAT2 NOS2 NPB OAF ODAM OSR1 OSR2 P2RY11 PCED1B PCSK1 PELI2 PHOX2A PIEZO2 PKN2 PLA2G12B PLCB4 PLSCR4 PPP1R17 PRKCE PRNP PROC PRTG PTCH1 PTGER3 PTPRN2 RAB7B RARG RASA3 RASGRP3 RASSF9 RBP2 RET RGS13 RGS2 RGS4 RIMS2 RNF175 S100A11 S1PR3 SCG3 SEMA6A SEMA6D SGPP1 SKAP2 SLC22A7 SLC44A4 SLC51B SLC5A1 SLC7A8 SLC9A7 SLCO2B1 SLCO5A1 SNAI2 SNPH SORL1 SP9 SPON1 SPTSSB SSH1 ST3GAL6 STEAP1 STOX1 SULT1E1 SUSD1 SYN2 SYT1 SYT6 TBX3 TES THSD7B TLCD2 TMEM131 TMEM154 TMEM59L TMEM64 TMPRSS2 TNFRSF9 TRAF3IP2 TRPM7 TTYH1 TUBB2B UGT8 USH1C UST VEGFC VIPR1 VIPR2 VSTM2A VTN WBP1L WNT3A WNT5B ZNF366

Column: 44318_2025_409_MOESM3_ESM.xlsx-regulonTargets-CDX4
Genes (87): ABCG2 ALOX5 BEND6 CA12 CAMK4 CCDC88B CD52 CDH7 CDX1 CDX2 CDX4 CEP126 CLDN23 CNFN CRH DIO2 DIO3 DNAI3 DUSP2 EVX1 EVX2 FZD10 GAL3ST3 GALNT6 GFRA3 GPR83 GRIN2A HOXA1 HOXA10 HOXA4 HOXA5 HOXA6 HOXA7 HOXB9 HOXC4 HOXC6 HOXD11 HOXD13 HOXD9 IKZF1 ITGA2B KIF17 LBX2 LINGO1 LY6G6D LYPD6B MCOLN3 MFGE8 MSGN1 NMNAT3 NOS2 NPB NPFFR2 NR0B1 NTRK2 OAF PCDHA11 PDE11A PDZD2 PENK PEX12 PHOX2A PIEZO2 PLPPR5 PRRX1 RARG RASSF9 RBFOX1 RUNX3 SEMA4G SLC6A11 SP6 SRPX2 STOX1 SUSD1 SYNM TMEM62 TNFAIP2 TRAIP TRPA1 URAD WNT3A WNT5B WNT8A ZCCHC18 ZKSCAN7 ZNF283

Column: 44318_2025_409_MOESM3_ESM.xlsx-regulonTargets-CEBPA
Genes (56): A1CF ABAT ACSL4 AGT AKR1D1 ALDH1A1 ALDOB APOH AQP9 BCL6 C8A C8B CCL20 CCR6 CHRNA4 DDC DEGS2 DGAT2 DUSP9 FAM90A1 FGB FTCD GAS2 GPAM HAMP HNF4A HTRA3 ITGB2 ITIH2 LGI4 MET MOGAT3 MPPED1 MPV17L MPZL2 NR1H4 NR5A2 NRL PCSK6 PDZK1 PRLR PSD2 RBP4 SERPINA1 SERPINA5 SERPINA6 SLC38A3 SLC38A4 SLC46A1 SLCO5A1 SNTG1 SPINK1 TM4SF4 TMEM14A TRAM1L1 VWA5B1

Column: 44318_2025_409_MOESM3_ESM.xlsx-regulonTargets-CEBPB
Genes (219): ABCG1 ACKR3 ACKR4 ACSM5 AEBP1 AKAP6 AKNA ALDH1L2 ANKRD33 AP1S3 APLP2 AQP1 ARHGAP20 ARSI ASB5 ATCAY ATF5 AVPR1A BBC3 BCO2 BHMT BSPRY BST1 C10orf95 C1R C2orf72 CD274 CD300A CD4 CD44 CD47 CD55 CD68 CD70 CD9 CDH1 CDKN1C CDKN2C CEBPB CEP295NL CHAC1 CHI3L1 CHST9 CLDN15 COL21A1 COL7A1 COL8A2 CRISPLD2 CTRC CTSA CTSD CTSH CYBRD1 CYP24A1 CYP2W1 CYRIA DCN DDIT3 DDX11 DLGAP2 DMRT2 DPEP1 DPP4 DUSP1 ECEL1 EFHD1 EGFL6 ELF4 EMP3 EPS8L1 EPS8L2 ERN1 EZR F13A1 FAM222B FBXO2 FGD4 FIBIN FRRS1L FTCD GALNT6 GAS1 GATA1 GDF15 GLI1 GPRIN3 GRIA1 GRIK4 HCAR3 HMOX1 HNF4G HOMER2 HRK HS6ST2 HTR2B HYAL1 IFFO2 IL6R INHBE IRS2 ITGA6 JUN JUNB KANK4 KCNA1 KHK KIAA0825 KIAA1614 KIF1A KLF4 KLK6 KLK8 LAMA5 LEMD1 LHCGR LIN7A LMX1B LRRC4C LY6K MAFF MAP2 MEGF11 MLN MT1F MVP MYO15A N4BP3 NABP1 NDRG4 NEFL NFAM1 NGF NPAS4 NPY NR1H4 NUPR1 OR51E2 OTOL1 PARM1 PDGFA PDPN PDZK1 PITPNM3 PIWIL4 PLEK2 PLP2 PPFIA2 PPP1R17 PRPH PRSS1 PRSS22 PSMB8 PTCH2 PTER PTGES PTPRN RAB11FIP1 RAG1 RAMP1 RAP1GAP2 RBM47 REEP6 RGS20 RNF144B S1PR5 SCN5A SDR16C5 SERPINE1 SERPINE3 SERPINF1 SETD9 SH3GL2 SLC12A7 SLC15A1 SLC24A4 SLC2A1 SLC34A2 SLC35F2 SLC40A1 SLC43A2 SLC5A12 SLC6A13 SLC7A10 SLC7A11 SLC7A2 SLC7A7 SNTG1 SOSTDC1 SP100 SPARC SPIN2B SPINT2 SQSTM1 STXBP5L SV2B SYT17 TAC1 TAC3 TAT TBX6 TFPI2 TGFBR3 TIMP1 TIMP2 TM4SF4 TMC2 TMEM108 TMEM170B TMEM265 TMEM37 TMEM64 TNP1 TRIB3 UNC5A URAD WDR72 WNT2B ZFP36 ZNF280D

Column: 44318_2025_409_MOESM3_ESM.xlsx-regulonTargets-CEBPG
Genes (52): ACTG2 AKNA APBB1IP ATP13A4 BAAT BLTP3A CARMIL3 CEBPG CHAC1 CLCA1 CLDN2 CLEC4D CORO2B DMTN DPYSL4 DRC4 F13A1 FBLL1 GABRA3 GABRQ HOXB1 IL15 INHBE ISM1 KL KLRG2 KRTAP7-1 LMNTD1 LYPD1 MAL2 NCOA7 NEGR1 NXPH4 PAPOLB PCDH8 PDYN PNMA2 PRKAB2 PTPRN2 RFESD RNASE7 SLC12A3 SLC24A4 SLC5A4 SYNJ2 TPBGL TRIB3 TRIM2 TRPV6 TWIST2 UNC5CL UPK1B

Column: 44318_2025_409_MOESM3_ESM.xlsx-regulonTargets-CHD2
Genes (30): ADAMTS8 ASH1L BAZ2B C14orf39 C20orf96 CBX8 CHD2 CHD9 CLK4 CREBRF DENND2A EPC1 HEBP1 KAT6B KLHL24 KMT2C LRGUK MACROD1 MBD5 MOB3C PAQR7 SENP7 TMPRSS5 TTBK2 WSB1 ZDBF2 ZNF235 ZNF302 ZNF428 ZNF594

Column: 44318_2025_409_MOESM3_ESM.xlsx-regulonTargets-CLOCK
Genes (22): ADAMTS10 ARAP3 ASPRV1 CAPN5 CCNO CLOCK CNNM1 GRIN2A IRF6 LIAT1 LRRC15 NR1D1 PLPPR4 PRELID3B PTGR2 RBP4 SACK1F SHISA8 TFPT TNK2 TNNT3 TTLL9
